Paper: PMC6426584
Gene lists read by software from the paper's tables and supplementary files (Rummagene). Names were converted to human gene symbols, whatever the organism studied; row order is not kept.

Column: medi-98-e14714-s001.txt--Gene
Caption: Supplemental Digital Content
Genes (669): TFPI, FABP4, SRPX2, EIF3F, FUT8, ASF1B, GBP4, TMEM176B, RAB38, EFHC1, SYNC, CTSF, PAGR1, ADRA1B, ZMYM1, ASPM, SWI5, RASGRP1, RRAS2, H3C13, KLF9, F8A1, PARP2, HEPACAM, LGALSL, GPRC5C, SV2B, SIVA1, LMNB2, COL9A3, PCLAF, DBT, FOXM1, MND1, NNMT, GIMAP6, PCBD2, CALHM6, SOD1, ZFYVE19, WDFY2, MIS18BP1, BTBD8, CGA, FOXRED2, TMEM190, KNL1, CRIP1, FHL1, LYZL1, NR3C2, FGF12, NFIB, DNASE1, ME3, BEND7, CRYAB, FZD10, RORA, ABLIM1, H2AC15, TNFSF13B, ARG1, TMEM204, H2AC21, NRG4, CEP250, RFFL, ZDHHC14, ORC5, IL15, TDRD7, ABLIM3, CCRL2, PSAT1, METTL13, CDK14, GPT2, PLPP3, GIMAP5, GIMAP1, CRIP2, YPEL2, HIGD1B, CCL17, IFI44L, TUBB, SQLE, MAPK14, KIF2C, GRHL3, FAM241A, KLHL3, MTHFD1L, FKBP9, JUNB, CRELD2, GNG13, CFHR3, GPR32, RAB3B, NIPAL2, THEMIS2, GUCA2A, FAM107A, CLEC2B, SACK1D, SLC23A2, FAM120A, NOAZFP, DUSP1, PTPRB, P4HA3, SLC26A6, IL18BP, PIM1, P2RY14, UBXN2A, GSAP, GPR158, ST3GAL6, ZFPM1, ZCWPW1, WDR97, FPR1, TLR2, TREX1, TPK1, NTSR2, ODAPH, CXCL1, SLC6A2, KRTAP4-12, ZBTB20, APLN, GIMAP8, RHBDF2, CXCL2, WFDC10B, C1QB, SCGB1A1, IQCN, DHODH, FCGR2A, FBXL14, AMT, SLC7A4, RPL7, FCAMR, HEMK2, ERCC8, C1QC, EVI2A, CFP, ZNF626, AKAP13, CSRNP2, FASTKD2, S1PR4, AVIL, FAS, BMI1, SLC27A6, DUSP22, AOX1, BMP6, CRKL, MSANTD3, KRT34, CCR7, TSPAN13, RPLP1, ATP2A2, NAMPT, CSPP1, TET1, ATCAY, GPR45, FUT1, TYMS, URB1, S100A8, TRPM5, SIX4, SNTB1, ACADSB, SESN3, HK2, TMEM144, CSKMT, CEP85, SUOX, MAL, USP33, TNFRSF1B, IFI44, GPR34, ATP11B, APOLD1, TMEM63B, APBA3, ZSCAN22, CHODL, SKIDA1, FANCC, SAP30L, MDFI, PFAS, ORC1, ENAH, GPR68, LRMDA, PRSS21, EMP2, SOCS5, ALPP, CAMP, DHTKD1, MAB21L3, QDPR, MIS18A, MPV17L2, EBP, HLA-DRB3, RGCC, CD300C, BST2, SHQ1, TLR4, CYP51A1, GALNT15, UNC13B, ZMYND15, SH3GL3, BBOX1, H3C10, SPARCL1, GSTCD, DHRS9, UPRT, ATPSCKMT, CLEC3B, LAMA1, KIAA1549, CMAS, HIVEP2, COBL, ALPG, IDO1, BRI3BP, PDGFB, CITED4, NR6A1, ATAD2, KCTD5, RPS2, OAF, H3C3, C22orf31, IL13RA2, ZNF511, EEF1G, EHBP1L1, MS4A7, CFH, PDLIM4, TXK, EDEM1, RNASE1, HCK, TMPRSS6, GADD45B, LRRC25, ATP5MC2, EGR1, ICAM1, ADAM30, KLF2, ROM1, SRGN, CENPA, LCP2, RGS18, SMC4, RSF1, PALMD, FAT1, EDN1, NUP210, TXNL4B, PCDH19, KREMEN1, PDGFD, RCAN1, GSN, H1-1, ANXA1, SLC14A2, MRPS33, SGPP2, TAMALIN, ERCC6L, THSD4, CCL15, ZDHHC2, TMEM176A, POLE3, PAPPA, JAML, OSCP1, FANCD2, IDO2, ACYP2, ENTPD7, RPS25, P2RY13, EXOSC7, SLCO2B1, H2AC14, SPX, GSDMB, AIG1, PBXIP1, ROBO4, LRGUK, HECW2, PLAC1, INO80C, DTNB, ANGPT2, SECTM1, CREB5, NIBAN1, LAT2, SERTAD1, HBD, MAGEA10, RPL7A, TRIM45, PSTPIP1, C3orf52, LHB, AVL9, MCCC2, TUBAL3, ZNF681, BRCA2, NHSL3, RNFT1, CLDN10, CD14, ABHD3, MCFD2, ARHGAP44, BCL3, APOL3, MNDA, LMAN1, LONP2, DSCAM, PDE8B, HSH2D, HSD17B2, RACGAP1, CASP1, RPS21, PHETA1, NEB, LEP, MMS22L, SPC24, CD209, GIMAP4, POFUT3, LAPTM4B, IQGAP2, WDR7, SAMD9L, NUSAP1, RAB18, WWC3, CDCA2, ATP8B1, BACC1, TCAP, STX1A, CCN2, TARS2, ADRB2, IL33R, GIMAP2, JHY, FCGR2B, PRSS23, SHROOM3, RNMT, BGN, SHCBP1, CMTM1, ALOX5AP, FKBP11, CDK4, CETP, CDCA5, GEMIN4, AP1S2, ARID5A, SELPLG, PNMT, PRKAR2B, TRIM27, PSRC1, PTGES3, MAP2K6, C2, H2AC25, GPIHBP1, SELENOP, PRC1, EMP1, TMEM191B, MYH11, FOXP2, ZMYM3, OTUD7A, KEAP1, ANP32E, ARAP2, CLTB, GINS4, PHGDH, GPSM2, UBAP2, LRRC36, DAAM1, THBS1, MYBL2, CLDN8, UNG, IL15RA, SHTN1, NAT10, CX3CL1, ZNF578, ROBO1, MRPS9, DPYD, ARAP3, POP1, OLFML2B, LONP1, ZFP36, NT5DC1, INTU, RNASE2, GABRB1, PAICS, DNMT3B, CORO2A, CYP2R1, TLCD1, MRPL48, TCIM, TMEM120B, EGLN2, FBXO32, PIP, NDNF, BMP4, SPACA1, TMEM97, OR4D2, DNAAF10, CD82, UBE2A, LAD1, INPP4A, SELE, PTX3, CABLES1, TTC5, TMEM108, CLEC4A, FRZB, RTP4, ELP6, NDUFA13, HJURP, KIAA1586, FOXJ3, KLRB1, DEFA3, ABAT, MOXD1, IPPK, CDA, GLRX2, TAPBPL, MS4A4A, PDIA6, L2HGDH, DYNC2I2, QNG1, PAQR3, TPPP3, MFNG, ABTB2, CCNA2, ODAD3, ULK1, ACE2, PLEKHO2, SAPCD2, NOS1AP, FBXL16, FIGN, STX6, KIF11, RBMS2, SVEP1, ANKEF1, AGPAT5, AARS2, MPEG1, TMT1B, SERTAD3, SH3KBP1, RIMS3, CD33, RLBP1, DIAPH3, KCNJ2, ANLN, TRIP6, EPHB2, NUP93, ZNF281, CDCA4, COL8A1, GCAT, NRCAM, C8G, RELB, S100A12, SPDYE1, TPRG1, ANGPTL1, PHF21A, C11orf65, SLC16A4, LYPD3, H3C11, GCHFR, COX18, ACY1, GRB14, GDPD2, MCF2L, TMEM69, C7, NCF1, TMIGD2, FMNL2, GALNT7, PINK1, PDK4, PCDHB11, POPDC2, CXCR4, GPR155, SLC25A13, TRMT11, CSF1R, KIF4A, AMER1, DHRS11, SYNGR1, TACR2, EMILIN3, GOLT1A, TOP2A, DPH2, TAPT1, SLC38A7, FCN1, ZBTB16, ZNF655, ZFP42, TRMT9B, PRPF4, BORCS5, TTC29, RNASE6, ZYG11A, NTN4, SYNJ1, SLC16A3, SIK1, LGI2, TTK, PORCN, TMEM154, C1orf162, HOMEZ, MC1R, KRT86, ANP32B, CCDC9B, ICAM5, HDDC3, OSM, AFG3L2, METTL1, PEX11A, NUS1, LAMB2, MDN1, CLCF1, BRDT, NOTCH2, RGS7BP, GABBR2, USP35, TMPRSS2, C1QA, DENND3, SLC30A9, SULT2B1, CASP6, ZSCAN26, TTC38, CDCA7, SLC30A4, NPM1, RPL5, GLRX5, SRP9, RGN, CD99L2, CRYM, NDUFAF1, IGSF21, H2AC7, H3C1, SPCS3, CTSG, MS4A6A, NDC1, TRPC6, SPOCK1, ACKR3, C1orf226, C4BPB, CD48, ZNF114, RNASE11, APOL1, MEIOB, RPA2, FAH, GPER1, WDR76, CLEC4G, GTF2IRD2, RERE, ACTG1, PLAU, HLA-DPA1, SCN2A
